Paper: PMC11495766
Source: Rummagene, which extracts columns of genes from supplementary tables. Genes are given as human symbols even where the study used another organism, and not in the table's order.

Column: medi-103-e40133-s001.xlsx-driver-Ferroptosis_related_genes_FRGs_--driver; medi-103-e40133-s001.xlsx-driver-Unnamed_1; medi-103-e40133-s001.xlsx-driver-Unnamed_2
Genes (170): ABCC1, ACO1, ACSF2, ACSL1, ACSL4, ACVR1B, ADAM23, AGPS, ALOX12, ALOX12B, ALOX15, ALOX15B, ALOX5, ALOXE3, ANO6, ATF3, ATF4, ATG13, ATG3, ATG5, ATG7, ATM, ATP5MC3, BACH1, BAP1, BECN1, BID, BRD7, CARS1, CCDC6, CD82, CDKN2A, CDO1, CFL1, CGAS, CHAC1, CIRBP, CLTRN, COX4I2, CPEB1, CS, CYB5R1, CYGB, DDR2, DLD, DNAJB6, DPEP1, DPP4, EGFR, EGLN2, EGR1, ELAVL1, ELOVL5, EMC2, EPAS1, FADS1, FADS2, FAR1, FBXW7, FLT3, G6PD, GJA1, GLS2, GOT1, GSK3B, GSTZ1, HDDC3, HIF1A, HILPDA, HMGB1, HMOX1, IDH1, IDO1, IFNG, IL1B, IL6, IREB2, KDM5A, KDM5C, KDM6B, KEAP1, KLF2, KMT2D, LGMN, LIFR, LONP1, LPCAT3, LPIN1, MAP3K11, MAP3K14, MAPK1, MAPK14, MAPK3, MAPK8, MAPK9, MDM2, MDM4, METTL14, MFN2, MIB1, MIB2, MICU1, MIOX, MTDH, MYB, MYCN, NCOA4, NOX4, NR1D1, PANX1, PAQR3, PEBP1, PEX10, PEX12, PEX2, PEX3, PGD, PGRMC1, PHKG2, PIEZO1, PIK3CA, POR, PPARG, PRKAA1, PRKAA2, PRKCA, PTPN6, QSOX1, RPL8, SAT1, SCP2, SIRT1, SIRT3, SLC11A2, SLC1A5, SLC25A28, SLC38A1, SLC39A14, SLC39A7, SLC7A11, SMG9, SMPD1, SNCA, SNX5, SOCS1, STING1, TAFAZZIN, TBK1, TF, TFR2, TFRC, TGFBR1, TIMP1, TLR4, TNFAIP3, TP53, TRIM21, TRIM26, TRIM46, TSC1, ULK1, ULK2, USP11, USP7, VDAC2, WWTR1, YAP1, YTHDC2, YY1AP1, ZEB1

Column: medi-103-e40133-s001.xlsx-suppressor-Unnamed_0
Genes (157): ABCC5, ABHD12, ACOT1, ACSL3, ADAMTS13, ADIPOQ, AIFM2, AKR1C1, AKR1C2, AKR1C3, ALDH3A2, AR, ARF6, ASAH2, ATF2, ATF4, BCAT2, BEX1, BMAL1, BRD4, CA9, CAMKK2, CAV1, CBS, CD44, CDC25A, CDH1, CDKN1A, CHMP1A, CHMP5, CHMP6, CISD1, CISD2, CISD3, COPZ1, CP, DAZAP1, DECR1, DHODH, ECH1, ENO3, ENPP2, ETV4, EZH2, FABP4, FADS2, FANCD2, FGF21, FH, FTH1, FTL, FTMT, FXN, FZD7, G6PD, GALNT14, GCH1, GCLC, GDF15, GLRX5, GOT1, GPX4, GSTM1, HCAR1, HELLS, HIF1A, HMOX1, HSF1, HSPA5, HSPB1, IDH2, IL6, ISCU, KDM3B, KDM4A, KIF20A, KLHDC3, LAMP2, LCN2, MARCHF5, MEF2C, MGST1, MPC1, MS4A15, MT1G, MTF1, MTOR, MUC1, NEDD4, NEDD4L, NF2, NFE2L2, NFS1, NOS2, NQO1, NUPR1, OTUB1, PANX2, PARK7, PDK4, PDSS2, PEDS1, PIR, PLA2G6, PML, PPARA, PPARD, PPP1R13L, PRDX6, PRKAA2, PROK2, PROM2, PTPN18, RARRES2, RB1, RBMS1, RELA, RRM2, SCD, SENP1, SESN2, SIAH2, SIRT1, SIRT2, SIRT3, SIRT6, SLC16A1, SLC3A2, SLC40A1, SLC7A11, SMPD1, SOX2, SQSTM1, SRC, SREBF1, SREBF2, SRSF9, STAT3, STK11, SUV39H1, TERT, TF, TFAM, TFAP2A, TFRC, TMBIM4, TP53, TP63, TRIB2, TXN, TYRO3, USP11, USP35, VCP, VDAC2, VDR, ZFP36

Column: medi-103-e40133-s001.xlsx-suppressor-Ferroptosis_related_genes_FRGs_--suppressor; medi-103-e40133-s001.xlsx-suppressor-Unnamed_2
Genes (158): ABCC5, ABHD12, ACOT1, ACSL3, ADAMTS13, ADIPOQ, AIFM2, AKR1C1, AKR1C2, AKR1C3, ALDH3A2, AR, ARF6, ASAH2, ATF2, ATF4, BCAT2, BEX1, BMAL1, BRD4, CA9, CAMKK2, CAV1, CBS, CD44, CDC25A, CDH1, CDKN1A, CHMP1A, CHMP5, CHMP6, CISD1, CISD2, CISD3, COPZ1, CP, DAZAP1, DECR1, DHODH, ECH1, ENO3, ENPP2, ETV4, EZH2, FABP4, FADS2, FANCD2, FGF21, FH, FTH1, FTL, FTMT, FXN, FZD7, G6PD, GALNT14, GCH1, GCLC, GDF15, GLRX5, GOT1, GPX4, GSTM1, HCAR1, HELLS, HIF1A, HMOX1, HSF1, HSPA5, HSPB1, IDH2, IL6, ISCU, KDM3B, KDM4A, KIF20A, KLHDC3, LAMP2, LCN2, MARCHF5, MEF2C, MGST1, MPC1, MS4A15, MT1G, MTF1, MTOR, MUC1, NEDD4, NEDD4L, NF2, NFE2L2, NFS1, NOS2, NQO1, NUPR1, OTUB1, PANX2, PARK7, PDK4, PDSS2, PEDS1, PIR, PLA2G6, PML, PPARA, PPARD, PPP1R13L, PRDX6, PRKAA2, PROK2, PROM2, PTPN18, RARRES2, RB1, RBMS1, RELA, RNF113A, RRM2, SCD, SENP1, SESN2, SIAH2, SIRT1, SIRT2, SIRT3, SIRT6, SLC16A1, SLC3A2, SLC40A1, SLC7A11, SMPD1, SOX2, SQSTM1, SRC, SREBF1, SREBF2, SRSF9, STAT3, STK11, SUV39H1, TERT, TF, TFAM, TFAP2A, TFRC, TMBIM4, TP53, TP63, TRIB2, TXN, TYRO3, USP11, USP35, VCP, VDAC2, VDR, ZFP36

Column: medi-103-e40133-s001.xlsx-maker-Ferroptosis_related_genes_FRGs_--maker; medi-103-e40133-s001.xlsx-maker-Unnamed_1; medi-103-e40133-s001.xlsx-maker-Unnamed_2
Genes (9): CHAC1, FTH1, GPX4, HSPB1, NFE2L2, PTGS2, SLC40A1, TF, TFRC

Column: medi-103-e40133-s001.xlsx-SDC_Table_2-Gene_symbol
Genes (518): ABCB4, ABCB9, ACAP1, ACHE, ACP5, ADAM28, ADAMDEC1, ADAMTS3, ADGRE1, ADGRE2, ADGRE3, ADGRG3, ADRB2, AIF1, AIM2, ALOX15, ALOX5, AMPD1, ANGPT4, ANKRD55, APOBEC3A, APOBEC3G, APOL3, APOL6, AQP9, ARHGAP22, ARRB1, ASGR1, ASGR2, ATP8B4, AZU1, BACH2, BANK1, BARX2, BCL11B, BCL2A1, BCL7A, BEND5, BFSP1, BHLHE41, BIRC3, BLK, BMP2K, BPI, BRAF, BRSK2, BST1, BTNL8, C1orf54, C3AR1, C5AR1, C5AR2, CA8, CAMP, CASP5, CCDC102B, CCL1, CCL13, CCL14, CCL17, CCL18, CCL19, CCL20, CCL22, CCL23, CCL4, CCL5, CCL7, CCL8, CCND2, CCR10, CCR2, CCR3, CCR5, CCR6, CCR7, CD160, CD180, CD19, CD1A, CD1B, CD1C, CD1D, CD1E, CD2, CD209, CD22, CD244, CD247, CD27, CD28, CD300A, CD33, CD37, CD38, CD3D, CD3E, CD3G, CD4, CD40, CD40LG, CD5, CD6, CD68, CD69, CD7, CD70, CD72, CD79A, CD79B, CD80, CD86, CD8A, CD8B, CD96, CDA, CDC25A, CDH12, CDHR1, CDK6, CEACAM3, CEACAM8, CEMP1, CFP, CHI3L1, CHI3L2, CHST15, CHST7, CLC, CLEC10A, CLEC2D, CLEC4A, CLEC7A, CLIC2, CMA1, CMKLR2, COL8A2, COLQ, CPA3, CR2, CREB5, CRISP3, CRTAM, CRYBB1, CSF1, CSF2, CSF3R, CST7, CTLA4, CTSG, CTSW, CXCL10, CXCL11, CXCL13, CXCL3, CXCL5, CXCL9, CXCR1, CXCR2, CXCR5, CXCR6, CYP27A1, CYP27B1, DACH1, DAPK2, DCSTAMP, DEFA4, DENND5B, DEPDC5, DGKA, DHRS11, DHX58, DPEP2, DPP4, DSC1, DUSP2, EAF2, EBI3, EFNA5, EGR2, ELANE, EPB41, EPHA1, EPN2, ETS1, ETV3, FAM124B, FAM174B, FASLG, FBXL8, FCER1A, FCER2, FCGR2B, FCGR3B, FCMR, FCN1, FCRL2, FES, FFAR2, FLT3LG, FLVCR2, FOSB, FOXP3, FPR1, FPR2, FPR3, FRK, FRMD4A, FRMD8, FZD2, FZD3, GAL3ST4, GALR1, GASK1B, GFI1, GGT5, GIPR, GNG7, GNLY, GPC4, GPR171, GPR18, GPR183, GPR19, GPR25, GPR65, GRAP2, GSTT1, GYPE, GZMA, GZMB, GZMH, GZMK, GZMM, H2AC8, HAL, HCK, HDC, HESX1, HHEX, HIC1, HK3, HLA-DOB, HLA-DQA1, HNMT, HOXA1, HPGDS, HPSE, HRH1, HSPA6, HTR2B, ICA1, ICOS, IDO1, IFI44L, IFNA10, IFNG, IGSF6, IL12B, IL12RB2, IL17A, IL18R1, IL18RAP, IL1A, IL1B, IL21, IL26, IL2RA, IL2RB, IL3, IL33R, IL4, IL4R, IL5, IL5RA, IL7, IL7R, IL9, INKA2, IRAG2, IRF8, ITK, KCNA3, KCNG2, KIR2DL1, KIR2DL4, KIR2DS4, KIR3DL2, KIRREL1, KLRB1, KLRC3, KLRC4, KLRD1, KLRF1, KLRG1, KLRK1, KYNU, LAG3, LAIR2, LAMP3, LAT, LCK, LEF1, LHCGR, LILRA2, LILRA3, LILRA4, LILRB2, LIME1, LST1, LTA, LTB, LTC4S, LY86, LY9, MACF1, MAGEA11, MAK, MAN1A1, MANEA, MAP3K13, MAP4K1, MAP4K2, MAP9, MARCO, MAST1, MBL2, MEFV, MEP1A, MGAM, MICAL3, MMP12, MMP25, MMP9, MNDA, MROH7, MS4A1, MS4A2, MS4A3, MS4A6A, MSC, MXD1, MYB, MZB1, NAALADL1, NCF2, NCOR2, NCR3, NFE2, NIPSNAP3B, NKG7, NLRP3, NMBR, NME8, NOD2, NOX3, NPAS1, NPIPB15, NPL, NR4A3, NTN3, NTRK1, ORC1, OSM, P2RX1, P2RX5, P2RY10, P2RY13, P2RY14, P2RY2, PADI4, PAQR5, PASK, PAX7, PBXIP1, PCDHA5, PDCD1, PDCD1LG2, PDE6C, PDK1, PGGHG, PGLYRP1, PIK3IP1, PKD2L2, PLA1A, PLA2G7, PLCH2, PLEKHF1, PLEKHG3, PMCH, PNOC, PPBP, PPFIBP1, PRF1, PRG2, PRR5L, PSG2, PTGDR, PTGER2, PTGIR, PTPRCAP, PTPRG, PVRIG, QPCT, RAB27B, RADX, RALGPS2, RASA3, RASGRP2, RASGRP3, RASSF4, RCAN3, REN, RENBP, REPS2, RGS1, RGS13, RIPOR2, RNASE2, RNASE6, RPL10L, RRP12, RRP9, RSAD2, RUBCNL, RYR1, S100A12, S1PR5, SAMSN1, SCN9A, SEC31B, SELL, SEPTIN5, SEPTIN8, SERGEF, SH2D1A, SIGLEC1, SIK1, SIRPG, SIT1, SKA1, SKAP1, SLAMF1, SLAMF8, SLC12A1, SLC12A8, SLC15A3, SLC2A6, SLC7A10, SLCO5A1, SMPD3, SMPDL3B, SOCS1, SP140, SPAG4, SPIB, SPOCK2, SSX1, ST3GAL6, ST6GALNAC4, ST8SIA1, STAP1, STEAP4, STXBP6, TBX21, TCF7, TCL1A, TEC, TEP1, TGM5, TLR2, TLR7, TLR8, TMEM156, TMEM255A, TNFAIP6, TNFRSF10C, TNFRSF11A, TNFRSF13B, TNFRSF17, TNFRSF4, TNFSF14, TNIP3, TOP6BL, TPSAB1, TRAF4, TRAT1, TREM1, TREM2, TREML2, TRIB2, TRPM4, TRPM6, TSHR, TTC38, TXK, TYR, UBASH3A, UGT1A8, UGT2B17, UPK3A, VILL, VNN1, VNN2, VPREB3, WNT5B, WNT7A, ZAP70, ZBP1, ZBTB10, ZBTB32, ZFP36L2, ZNF135, ZNF165, ZNF222, ZNF286A, ZNF324, ZNF442

Column: medi-103-e40133-s001.xlsx-SDC_Table_4-Target; medi-103-e40133-s001.xlsx-SDC_Table_5-Unnamed_0
Genes (5): FADS1, GAPDH, ISCU, PTPN6, TRIM26
